Paper: PMC5801909
Source: Rummagene, which extracts columns of genes from supplementary tables. Genes are given as human symbols even where the study used another organism, and not in the table's order.

Column: mmc1.docx-1-Illumina_Gene_ID
Genes (150): CFH, LAMB3, PIM1, ANGPTL4, ACKR5, CNBD1, RASL11B, IGFBP3, MT1H, MASP1, RNF19B, VCAM1, ADH1A, SLC43A3, TOP2A, PPARD, AKR1C4, SRGN, UGCG, IGFBP7, CEPT1, RPLP1, HAS3, MMP12, SEPTIN4, MT1G, HECW2, NGF, BNIP3L, TP53INP2, ANLN, RPL29, NTN1, DNER, CTR9, TMEM132A, GAREM1, RPS17, FAM20A, CMBL, ADAMDEC1, CXCR3, HLA-DPA1, ACSL5, TLE1, AKR1C2, GLDN, SAA1, HLA-DRB4, TXNDC11, RGS2, TMT1A, GPC1, CD38, HSD11B1, CYP26B1, AGAP3, MMP9, MYH11, CFAP45, RHOU, PSTPIP2, NCCRP1, EEF1B2, STEAP4, ENO2, CDH13, OAZ2, ACKR3, GIMAP4, MUC1, TSPAN1, UBD, GNA15, BNIP3, HLA-DRA, LIPG, ALDH1A1, ANGPTL2, OSR2, PI3, HSPE1, NHS, H4C3, PDE4D, PDGFD, FABP5, METRNL, STX11, TMEM45A, FBLN7, CX3CL1, CDKN3, PPP1R12B, CCL5, SDC4, PLAT, MT1F, EPHA3, HNRNPA1, DES, RPS7, HLA-DRB5, OSR1, COL1A1, SCARA3, CXCL12, FABP4, GRAMD2B, CLDN7, INSIG2, IFIT2, FGF11, SLC7A11, ASCL2, MACROH2A2, STC2, TSPAN13, ODC1, ARHGAP35, RARRES1, STAT4, MT1M, CD74, TNFAIP6, CLDN11, TFRC, SLC39A8, TDO2, NUSAP1, LYN, NGRN, CYB5A, MT3, TEX11, HNRNPH1, CFB, GET3, TNKS2, HLA-DRB1, NOD2, RPS15, SYNC, COL3A1, SLC2A5, ABI3BP, IL4I1, SIRPA, WNK4, DDX60
